Paper: PMC11884171
Gene lists read by software from the paper's tables and supplementary files (Rummagene). Names were converted to human gene symbols, whatever the organism studied; row order is not kept.

Column: 12967_2025_6317_MOESM1_ESM.xlsx-Table_S2-Table_S2_List_of_significant_q_0_05_MR_associations_in_discovery_stage
Genes (27): ACAA1, ACE, ACHE, APOE, APP, ARHGAP45, BLNK, CBLIF, CD2AP, CDSN, CEACAM19, CTF1, DHRS4L2, DMP1, EPHX2, GNAS, GRN, LILRB2, LRRC37A2, MME, PILRA, PILRB, PRSS8, SERPINB1, SERPINF2, ST13, TXNDC15

Column: 12967_2025_6317_MOESM1_ESM.xlsx-Table_S3-Table_S3_Reverse_MR_analysis_results_of_AD_on_significant_plasma_proteins_in_discovery_stage
Genes (10): ACHE, ARHGAP45, CBLIF, CD2AP, CEACAM19, CTF1, EPHX2, GRN, PILRA, PILRB

Column: 12967_2025_6317_MOESM1_ESM.xlsx-Table_S4-Table_S4_List_of_validated_P_2_08_10-3_MR_associations_in_replication_stage
Genes (24): ACAA1, ACHE, APP, ARHGAP45, BLNK, CBLIF, CD2AP, CEACAM19, CTF1, DHRS4L2, DMP1, EPHX2, GNAS, GRN, LILRB2, LRRC37A2, MME, PILRA, PILRB, PRSS8, SERPINB1, SERPINF2, ST13, TXNDC15

Column: 12967_2025_6317_MOESM1_ESM.xlsx-Table_S5-Table_S5_Colocalization_results_of_7_valiated_plasma_proteins_with_AD_PP_H4_80; 12967_2025_6317_MOESM1_ESM.xlsx-Table_S7-Table_S7_List_of_significant_P_7_14_10-3_MR_associations_at_transcriptomic_level; 12967_2025_6317_MOESM1_ESM.xlsx-Table_S8-Table_S8_Colocalization_results_of_7_validated_protein-coding_genes_with_AD_PP_H4_80
Genes (7): BLNK, CD2AP, GRN, LILRB2, PILRA, PILRB, SERPINF2
